Paper: PMC8249634 (part 2 of 3)
Gene lists read by software from the paper's tables and supplementary files (Rummagene). Names were converted to human gene symbols, whatever the organism studied; row order is not kept.

Column: 41422_2021_467_MOESM7_ESM.xlsx-Degs_human_calvaria_Fig_6b-gene
Caption: cells (cluster 16)57 were mainly detected in long bones (Fig. 1c–e; Supplementary information, Table **S1**)  Supplementary information, Table S1
Genes (1020): A2M, ABCA1, ABCA8, ABCA9, ABCC9, ABRACL, ACAN, ACKR4, ACSF2, ACTA2, ACTC1, ACTG2, ACVRL1, ADA, ADAM12, ADAM15, ADAMTS18, ADAMTSL1, ADAP2, ADCY2, ADCY4, ADGRF5, ADGRG2, ADGRL4, ADM, AFAP1L1, AFAP1L2, AFDN, AGRN, AHNAK2, AIF1, ALDH1A3, ALDOC, ALOX5AP, ALX1, AMOTL1, ANGPT1, ANGPT2, ANGPTL1, ANGPTL6, ANGPTL7, ANK3, ANKRD28, ANKS1B, ANOS1, ANTXR2, ANXA3, AOPEP, AP1S2, APCDD1, APLNR, APOD, ARHGAP15, ARHGAP18, ARHGAP20, ARHGAP42, ARHGDIB, ARHGEF17, ARHGEF2, ARL4C, ARNT2, ARRB2, ARSI, ARSJ, ASS1, ASTN2, ATP13A2, ATP13A3, ATP1A1, ATP1A2, ATP1B1, ATP1B2, BAIAP2L1, BAMBI, BAZ1A, BCAM, BCAR1, BCL11B, BHLHE41, BID, BIN2, BMP4, BMP5, BMP7, BMPER, BST2, C11orf96, C16orf89, C1QTNF12, C1QTNF2, C1QTNF3, C1QTNF7, C1orf115, C1orf162, C7, CA11, CA12, CACNA1A, CACNB4, CADM1, CALCRL, CALHM6, CAMK2N1, CAPN6, CARD16, CARD8, CASP1, CASP4, CAV1, CAV2, CAVIN2, CCBE1, CCDC102B, CCDC3, CCDC6, CCL3, CCL3L1, CCL4, CCND3, CD14, CD200, CD24, CD300A, CD33, CD34, CD36, CD37, CD40, CD44, CD47, CD48, CD52, CD53, CD68, CD74, CD82, CD86, CD9, CD93, CDC42EP3, CDH15, CDH18, CDH2, CDH5, CDH6, CDO1, CDON, CELF2, CEMIP2, CENPV, CEP120, CFH, CFI, CHAD, CHADL, CHCHD10, CHD7, CHODL, CHP2, CHPF, CHPT1, CHRNA1, CHST11, CHST2, CITED1, CKB, CKLF, CLCN5, CLDN11, CLDN5, CLEC14A, CLEC18A, CLEC3B, CLEC7A, CMTM5, CNMD, CNTFR, CNTNAP3B, COBLL1, COL11A2, COL13A1, COL14A1, COL15A1, COL18A1, COL27A1, COL2A1, COL4A1, COL4A5, COL4A6, COL6A6, COL8A1, COL8A2, COL9A1, COL9A2, COMT, CORO1A, CORO2B, COX4I2, COXFA4L2, CPAMD8, CPEB2, CPED1, CPPED1, CPXM2, CREB3L2, CREB5, CREG1, CRIP1, CRIP2, CRISPLD1, CRISPLD2, CRMP1, CRYL1, CRYM, CSF1R, CSGALNACT1, CSPG4, CSRP1, CTNND1, CTSF, CTSS, CXADR, CXCR4, CXXC5, CYBB, CYGB, CYP26B1, CYRIB, CYSLTR1, CYTH3, CYTH4, CYTIP, CYTL1, CYYR1, DAAM2, DAZAP2, DCBLD2, DCC, DCLK1, DEPP1, DES, DHRS3, DIPK1B, DIPK2A, DIPK2B, DKK2, DLK1, DLX5, DMD, DMKN, DMRT2, DNAJB1, DNAJC12, DNASE1L3, DOCK9, DOK2, DOK5, DPEP1, DSC2, DSG2, DSP, DUSP6, DYSF, EBF3, ECE1, ECM1, ECM2, ECSCR, EDIL3, EDN3, EEF1G, EFEMP1, EFHD2, EFNA1, EFNB2, EGFL7, EGFLAM, EGFR, EHD2, EHD4, ELK3, EMCN, EMID1, EMILIN2, EMP1, EMX2, ENG, ENHO, ENPEP, ENPP1, ENPP2, ENPP6, ENTPD1, EPAS1, EPHA3, EPHA4, EPHA7, EPHB3, EPYC, ERBB2, ERBB3, ERBIN, ERG, ERRFI1, ESAM, ETS1, EVI2A, EVI2B, EXT1, EYA4, F10, F2R, F3, FABP7, FAM107B, FAM162B, FAM20A, FAM43A, FAM89A, FAP, FAT1, FBLN7, FBXO2, FBXO7, FCER1G, FERMT3, FGD6, FGF7, FGFBP2, FGFR3, FGFR4, FGFRL1, FGR, FIBIN, FILIP1L, FJX1, FKBP4, FLI1, FLT1, FMNL1, FMO1, FMOD, FNDC5, FOLR2, FOXC2, FOXD1, FOXD2, FOXL2, FOXO1, FOXP2, FOXP4, FOXS1, FRMD6, FST, FXYD5, FYB1, FZD10, FZD7, FZD9, GADD45B, GADD45G, GALE, GALNT17, GASK1B, GCHFR, GCNT1, GDF10, GFPT2, GFRA1, GGT5, GIMAP1, GIMAP2, GIMAP4, GIMAP6, GIMAP7, GIMAP8, GJB2, GJB6, GJC1, GLIPR1, GLIPR2, GLRX, GMFG, GPC4, GPM6B, GPNMB, GPR183, GPR34, GPRC5B, GPRC5C, GPSM3, GRP, GUCY1A1, GUCY1A2, GUCY1B1, GXYLT2, HAPLN1, HAPLN3, HBG2, HCLS1, HCST, HDAC9, HEG1, HES1, HES6, HEY1, HEY2, HEYL, HHEX, HIGD1B, HIPK2, HLA-A, HLA-B, HLA-C, HLA-DMB, HLA-E, HLF, HMCN1, HMGA1, HMGA2, HMGB3, HMX1, HNMT, HPGDS, HS3ST3B1, HSPA12A, HSPA1B, HSPB2, HSPG2, HSPH1, ICAM2, ICAM3, ID4, IER5, IFI16, IFITM1, IGF1, IGFBP3, IGFBP7, IGSF10, IGSF3, IKZF1, IL10RA, IL16, IL2RG, IL33, IL3RA, ING1, INHBA, INPP4B, INSIG2, IPO11, IQGAP2, IRAG1, IRX3, IRX5, ISLR2, ITGA1, ITGA10, ITGA5, ITGA6, ITGA8, ITGB2, ITGB5, ITIH2, ITIH5, ITPR2, JAG1, JAM2, JAM3, JAML, JCAD, JSRP1, KANK1, KANK3, KAZALD1, KAZN, KCNE5, KCNJ8, KCNK2, KCNMB1, KDR, KIAA1671, KLC4, KLF15, KLF4, KLF5, KLHDC8B, KLHL29, KLRB1, KRT19, KRT8, LAMA1, LAMA2, LAMC3, LANCL2, LAPTM5, LCNL1, LCP1, LEPR, LGALS3BP, LGALS9, LGI1, LGR4, LHFPL2, LIFR, LIMCH1, LIMD2, LINGO1, LIX1, LMCD1, LMO2, LOXL3, LPAR4, LPAR6, LPL, LRRC32, LRRC4C, LRRTM1, LSAMP, LSP1, LST1, LTBP1, LTC4S, LY86, LY96, LYL1, LYN, LZTS1, MAB21L1, MAB21L2, MADCAM1, MAN1A1, MAP3K11, MAP3K20, MAP3K8, MAP4K2, MAPK4, MARCHF3, MATN1, MATN2, MATN3, MATN4, MBP, MCAM, MCM7, MDFIC, MEDAG, MEF2C, MEIS2, MEOX2, METRNL, MFAP5, MFNG, MGLL, MGST1, MGST2, MIA, MID1, MID1IP1, MKX, MLIP, MME, MMP23B, MMRN1, MMRN2, MOB3B, MOXD1, MPEG1, MPRIP, MPZL2, MRC1, MRGPRF, MRLN, MRPL23, MS4A4A, MS4A6A, MS4A7, MSC, MSI2, MSN, MSTN, MT1X, MT2A, MTSS1, MTUS1, MXRA5, MYC, MYCT1, MYF5, MYF6, MYH9, MYL4, MYLK, MYO1B, MYO1F, MYO6, MYOD1, NAB1, NALCN, NAV2, NCF2, NCKAP1L, NDNF, NDRG1, NDRG2, NEB, NEDD9, NES, NEURL1B, NFAT5, NFKBIA, NFKBIZ, NGFR, NHERF1, NKAIN4, NKD2, NOSTRIN, NOVA1, NPAS3, NPDC1, NPR1, NPR3, NQO1, NRK, NRP1, NSG1, NTM, NTN5, NTNG2, NTRK2, NTRK3, NUDT14, NUDT4, NUPR1, OBSL1, OLFML2A, OLFML2B, OMD, OSR2, OSTF1, P3H2, P4HA3, PAG1, PALMD, PAMR1, PAPLN, PAPPA2, PAPSS2, PAQR8, PARM1, PARVB, PAWR, PAX7, PCCA, PCDH1, PCDH12, PCDH7, PCLAF, PCOLCE2, PCP4, PCSK9, PDE4B, PDE4DIP, PDE5A, PDGFB, PDGFC, PDLIM1, PDLIM3, PDLIM5, PDPN, PEA15, PECAM1, PEG3, PELI1, PELO, PERP, PFKP, PHC2, PHLDA1, PI16, PIEZO2, PIM3, PIP4P2, PITX2, PITX3, PLA2R1, PLAAT3, PLAC8, PLAT, PLBD1, PLD4, PLEK, PLEKHH3, PLK2, PLP1, PLP2, PLSCR4, PLTP, PLVAP, PLXDC1, PLXNC1, PLXND1, PMP2, PODXL, POSTN, POU3F3, PPP1R14A, PPP1R18, PPP1R1B, PPP1R3B, PRDM6, PRELP, PRKAA2, PRKAG2, PRKCB, PRKCH, PRKG1, PROCR, PRR13, PRR16, PRSS12, PSAT1, PSD3, PSMB9, PTCH1, PTGDS, PTGER3, PTGFR, PTGFRN, PTPN13, PTPN6, PTPRB, PTPRC, PTX3, PVALB, PYCARD, PYGL, RAB11FIP4, RAB28, RAB38, RAC2, RALB, RAMP1, RANBP3L, RAPGEF5, RAPSN, RARB, RARG, RASGRP3, RASIP1, RASL11B, RASL12, RBP4, RBPMS, RERG, RETN, RFLNA, RFLNB, RFTN1, RGCC, RGL1, RGS1, RGS10, RGS16, RGS2, RGS5, RHOF, RHOG, RIPOR2, RNASE1, RNASE6, RNASET2, RNF150, ROBO2, ROBO4, RORA, RPA3, RPRM, RSPO3, RTN2, RUNX2, RXRG, S100A1, S100A16, S100B, S1PR1, S1PR3, SAMD11, SAMHD1, SCARA3, SCARF1, SCIN, SCN7A, SCRG1, SCUBE3, SDC4, SEC14L1, SELPLG, SEMA3C, SEMA5A, SEMA5B, SEMA6D, SERINC5, SERPIND1, SERPINE2, SERTAD4, SEZ6L2, SFRP4, SGCA, SGCD, SGK1, SH2D3C, SH3D19, SH3GL3, SH3GLB2, SH3KBP1, SHE, SHISA4, SHOX2, SIDT1, SIGIRR, SINHCAF, SIPA1, SIPA1L1, SIX2, SKP2, SLA, SLC12A2, SLC13A3, SLC16A3, SLC16A9, SLC20A2, SLC22A23, SLC22A3, SLC22A6, SLC22A8, SLC23A2, SLC25A1, SLC26A2, SLC2A1, SLC2A12, SLC2A3, SLC38A11, SLC38A3, SLC41A1, SLC47A1, SLC4A4, SLC5A6, SLC6A1, SLC6A12, SLC6A13, SLC6A20, SLC6A4, SLC7A11, SLC7A2, SLC7A7, SLF1, SLIT2, SLIT3, SMC2, SMC4, SMCO4, SMIM5, SMPDL3A, SMS, SMTN, SMTNL2, SNAI1, SNCA, SNCAIP, SNCG, SNED1, SNORC, SNRK, SNTB1, SNTG1, SOCS3, SORBS1, SORBS2, SOSTDC1, SOX18, SOX5, SOX6, SOX7, SOX8, SOX9, SP100, SPARCL1, SPHK1, SPI1, SPOCK3, SPON2, SPP1, SRGN, SSTR2, STARD13, STC2, STK24, STK26, STK38, STK4, STMN2, STRA6, STXBP2, SULF1, SULF2, SULT1A1, SULT1C4, SUSD5, SVEP1, SYT1, SYTL2, TAGLN2, TBX15, TBX18, TBX2, TCEA3, TCEAL2, TCIM, TCN2, TEK, TENT5A, TFAP2B, TFPI, TGFB1, TGFB2, TGFB3, TGFBR2, TGFBR3, TGM2, THBD, THBS1, THBS2, THEMIS2, THSD1, TIE1, TINAGL1, TLE1, TLN2, TM4SF1, TM4SF18, TM7SF2, TMEFF2, TMEM119, TMEM123, TMEM132C, TMEM200C, TMEM204, TMEM205, TMEM26, TMEM59L, TMEM64, TMEM88, TMSB15A, TMT1A, TMTC4, TNFRSF11B, TNFRSF19, TNFRSF1B, TNFRSF21, TNNC1, TNNT1, TPCN1, TPD52L1, TPP1, TPPP3, TRABD2B, TRIL, TRPC6, TRPM3, TSC22D3, TSC22D4, TSHZ1, TSHZ2, TSPAN12, TSPAN15, TSPAN18, TSPAN5, TSPAN7, TTYH1, TWIST2, TYMP, TYROBP, UBE2H, UBTD1, UCMA, UCP2, UNC5C, VAMP5, VAMP8, VASN, VASP, VEGFA, VGLL2, VGLL3, VIPR2, VLDLR, VSIR, VSTM4, VWF, WAS, WDR86, WFIKKN2, WNT11, WNT2, WNT4, WNT5A, WNT6, WSCD2, WWP2, XYLT1, ZFP36, ZFPM2, ZIC4, ZIC5, ZNF385B, ZNF385D, ZNF503, ZNF536

Column: 41422_2021_467_MOESM7_ESM.xlsx-Degs_mouse_E11_5_Fig_S2c-gene
Caption: cells (cluster 16)57 were mainly detected in long bones (Fig. 1c–e; Supplementary information, Table **S1**)  Supplementary information, Table S1
Genes (1176): ABHD17A, ABHD17C, ABHD4, ABI3, ABLIM1, ACAA2, ACRBP, ACSL5, ACTA2, ACTC1, ACTN4, ACTR2, ACTR3, ACVRL1, ADAM15, ADAMTS1, ADAMTS18, ADAMTS5, ADK, ADM, ADORA2A, AFAP1L1, AGA, AHNAK, AIG1, AJUBA, AKAP12, AKR1B1, AKTIP, ALCAM, ALDH3B2, ALOX5AP, ALPL, ALX3, ANK3, ANKRD13A, ANXA1, ANXA2, ANXA3, ANXA5, ANXA6, AP1M2, APBB1IP, APLN, APLNR, APLP2, APMAP, APOBEC3H, APOE, APOLD1, APP, APRT, ARAP3, ARF6, ARG1, ARHGAP15, ARHGAP18, ARHGAP27, ARHGAP29, ARHGAP31, ARHGAP8, ARHGAP9, ARHGDIA, ARHGDIB, ARHGEF15, ARHGEF19, ARID3A, ARL4C, ARL6IP5, ARPC1B, ARPC2, ARPC3, ARPC4, ARPC5, ARRB2, ARRDC4, ASAH1, ASB4, ASL, ASS1, ATF3, ATOX1, ATP13A2, ATP1B3, ATP2A1, ATP2B1, ATP2C2, ATP6AP1, ATP6AP2, ATP6V0B, ATP6V0E1, ATP6V1B2, ATP6V1G1, ATXN10, B2M, B4GALNT1, BAG3, BAMBI, BARX2, BASP1, BAZ1A, BCAM, BCAP31, BCAT1, BCL11B, BCL2L1, BEX1, BGN, BIN1, BIN2, BMP4, BMP7, BOK, BSG, BSPRY, BST2, BTK, C11orf96, C1QBP, C1QC, C3AR1, C5orf15, CA14, CA2, CA8, CACNG4, CADM1, CALM1, CALM2, CAMSAP3, CAPG, CAPN2, CAPN6, CAPZA2, CAV1, CAV2, CBLC, CCDC85B, CCL4, CCNE1, CD151, CD2AP, CD300A, CD320, CD34, CD37, CD44, CD47, CD48, CD52, CD53, CD59, CD69, CD74, CD81, CD83, CD86, CD9, CD93, CDA, CDC42EP1, CDC42EP5, CDC50B, CDCA7L, CDH1, CDH15, CDH2, CDH3, CDH5, CDIPT, CDK1, CDKN1A, CDKN1C, CDO1, CEBPB, CELF2, CERS3, CFP, CGN, CHMP2B, CHRNA1, CHRNG, CHST2, CITED4, CKB, CLCN5, CLDN23, CLDN3, CLDN4, CLDN5, CLDN6, CLDN7, CLEC12A, CLEC14A, CLEC1B, CLIC1, CLSTN1, CLTA, CLTB, CLU, CMAS, CMTM3, CMTM7, CMTM8, CNN2, CNPY2, COL11A1, COL15A1, COL18A1, COL1A2, COL26A1, COL2A1, COL3A1, COL4A1, COL4A2, COL9A1, COL9A2, COLEC12, CORO1A, CORO1C, CORO2A, COTL1, COX4I2, CPA2, CPE, CPXM1, CPZ, CRABP1, CRABP2, CRB3, CREB5, CREG1, CRIP2, CRLF1, CRMP1, CROT, CRYAB, CRYL1, CRYM, CSF1R, CSRP1, CST3, CSTB, CTHRC1, CTNNAL1, CTNND2, CTSA, CTSB, CTSC, CTSD, CTSH, CTSS, CTSZ, CX3CR1, CXCL12, CXCL14, CYB561, CYB5R3, CYBA, CYBB, CYRIB, CYTH4, CYTIP, CYYR1, DACT1, DAPP1, DAZAP2, DCAF4, DCBLD1, DDAH1, DDOST, DDR1, DDX39A, DEF6, DEGS1, DES, DGKZ, DLK1, DLL4, DLX1, DLX2, DLX5, DNAJB11, DNAJC21, DNMT3B, DOK2, DOK4, DSC2, DSP, DSTN, DUOXA1, DUSP1, DUSP2, DYRK3, EBF1, EBP, EBPL, ECE1, ECM1, ECSCR, EDAR, EDEM1, EDEM2, EDN3, EFHD1, EFHD2, EFNA1, EFNA3, EGFL7, EGR1, EHBP1L1, EHD2, EHD4, EID1, ELF1, ELF5, ELK3, ELMO1, ELOVL1, EMB, EMC10, EMC6, EMCN, EMID1, EMP1, EMP3, EN1, ENG, ENO3, ENPP2, EPAS1, EPCAM, EPHA1, EPHA7, EPS8L2, ERBB2, ERG, ERGIC3, ERP29, ERRFI1, ESAM, ESM1, ESRP1, ESRP2, ETS1, ETS2, ETV4, EVI2A, EXOC3L1, EXOSC5, EXOSC7, EZR, F11R, F13A1, F2R, FABP5, FAM107B, FAM110D, FAM167B, FAM171A2, FAM177A1, FAM43A, FBLN1, FCER1G, FDPS, FECH, FERMT1, FERMT3, FES, FEZ2, FGD2, FGF17, FGF8, FGF9, FGFBP1, FGFR1, FGFR4, FHL1, FHL2, FIBIN, FILIP1L, FJX1, FKBP1A, FKBP9, FLRT3, FLT1, FLT3, FLT4, FMNL1, FMOD, FNDC5, FOS, FOXP2, FRAS1, FREM2, FRMD4B, FSCN1, FST, FTH1, FTL, FXYD3, FYB1, FYN, FZD1, GAB1, GABARAPL1, GABRP, GADD45A, GALNT16, GALNT18, GAMT, GAP43, GAS1, GAS2, GATA2, GCAT, GCLM, GDF5, GDPD5, GGH, GIMAP1, GIMAP4, GIMAP6, GJB2, GJB3, GJB6, GLDC, GLIPR1, GLRX, GLUD2, GM2A, GMFG, GMPR, GNAI2, GNB2, GNG11, GORASP2, GPC3, GPC4, GPC6, GPI, GPR183, GPSM3, GPX3, GPX8, GRAPL, GRB2, GRHL3, GSN, GTF3A, GUSB, HAND2, HAPLN1, HCK, HCLS1, HDAC7, HEBP2, HES1, HES6, HEXA, HEXB, HEYL, HLA-DMA, HLX, HMGA1, HMOX1, HOXA10, HOXA7, HOXA9, HOXB9, HOXC10, HOXD11, HOXD12, HOXD13, HP, HPGDS, HPRT1, HRAS, HSD11B2, HSPA2, HSPB1, HSPB8, HSPD1, HSPG2, HTRA1, ICAM1, ICAM2, ID2, ID3, IDH3G, IER5, IFITM2, IFNAR2, IFNGR1, IFRD1, IGF1, IGFBP2, IGFBP3, IGFBP5, IGFBPL1, IGSF6, IGSF9, IKZF1, IKZF2, IL17RA, IL1R2, IL2RG, IMPA2, IPO11, IRAG2, IRF5, IRF6, IRF8, IRX2, ITGA3, ITGA4, ITGA5, ITGA6, ITGB1, ITGB5, ITGB7, ITM2A, ITM2B, ITM2C, JUN, JUNB, JUP, KANK3, KCNE3, KCNE5, KCNK1, KCTD1, KCTD10, KDR, KHK, KIAA1217, KIF21A, KITLG, KLC3, KLF2, KLF5, KLF6, KLF7, KLHL13, KLHL4, KLHL6, KLK8, KREMEN1, KREMEN2, KRT14, KRT15, KRT17, KRT18, KRT19, KRT5, KRT7, KRT8, KTN1, LAD1, LAMA4, LAMA5, LAMC1, LAMP1, LAPTM4A, LAPTM4B, LAPTM5, LBH, LBX1, LCP1, LDAF1, LDB2, LDHB, LEF1, LFNG, LGALS1, LGALS3, LGALS7, LGMN, LHFPL6, LHX2, LHX9, LIMCH1, LIMD2, LIMK2, LIPT2, LITAF, LIX1, LMAN1, LMAN2, LMNA, LMO2, LMO7, LNX1, LPAR6, LPL, LRCH4, LRIG3, LRP10, LRPAP1, LRRC32, LRRFIP1, LRRN1, LRRTM1, LSP1, LSR, LTB, LTBR, LUM, LXN, LY6E, LY86, LYN, LYPD3, LYPD6B, M6PR, MAB21L2, MADCAM1, MAGED2, MALL, MAN2B1, MAP1B, MAP2, MAP2K3, MAP3K11, MAP4K5, MAPK13, MAPK3, MAPRE2, MARVELD2, MAST4, MATN4, MBNL2, MCAM, MCL1, MDK, MEF2C, MEGF6, MEIS1, MEIS2, MEOX2, MEST, MET, METRNL, MEX3B, MFAP4, MFGE8, MFNG, MGAT1, MGAT4B, MGST1, MGST3, MILR1, MKRN1, MMP15, MMRN1, MMRN2, MPO, MPP1, MPPED2, MPZL1, MPZL2, MSC, MSN, MSX1, MSX2, MT-ATP6, MT-ATP8, MT-CO2, MT-CYB, MT-ND1, MT-ND2, MT-ND4, MT-ND5, MT1M, MTHFD1, MYCL, MYCT1, MYL1, MYL12B, MYL9, MYO1F, MYO1G, MYOD1, MYOG, MYZAP, N4BP3, NAGPA, NAPSA, NAV2, NBL1, NCF1, NCF2, NCF4, NCKAP1L, NDRG2, NDUFAF4, NEB, NES, NET1, NFKBIA, NHERF1, NHERF2, NID1, NID2, NKD1, NKD2, NOS3, NOTCH1, NOTUM, NPC2, NPDC1, NPM3, NPNT, NPR1, NRARP, NRK, NRM, NRP1, NRROS, NRTN, NSUN2, NTF4, NUDT11, NUP62CL, OCLN, ODC1, OGFOD3, OGFRL1, ORAI1, OSER1, OSR2, OSTF1, OVOL1, P4HA1, PA2G4, PABPC4, PALD1, PALM, PALM3, PAQR5, PARD6G, PARM1, PARVB, PARVG, PAX3, PBX1, PCBP4, PCDH1, PCDH17, PCOLCE, PCSK5, PDE2A, PDE4B, PDE8A, PDGFA, PDGFC, PDHA1, PDIA3, PDIA4, PDIA6, PDLIM1, PDLIM4, PDPN, PEA15, PEAR1, PECAM1, PEG10, PEG3, PENK, PERP, PFN1, PGAM2, PGD, PGM1, PHGDH, PHLDA3, PHLDB3, PIAS1, PIEZO2, PIGT, PIK3IP1, PIK3R1, PIP4K2A, PITPNA, PITRM1, PITX1, PITX3, PKP3, PLAC1, PLAC8, PLAGL1, PLCD1, PLCG2, PLD4, PLEK, PLIN2, PLK2, PLP2, PLTP, PLVAP, PLXDC2, PLXND1, PMAIP1, PMP22, PODXL, PON2, POU2F2, POU6F2, PPIB, PPIC, PPL, PPP1R13L, PPP1R14B, PPP1R18, PPP1R2B, PPP2R2B, PPT1, PRCP, PRDX3, PRDX4, PRDX5, PRDX6, PRKCD, PRKCH, PRKCSH, PRKCZ, PROM2, PROS1, PROSER2, PRRX1, PRRX2, PRSS23, PRTN3, PSAP, PSAT1, PSMB10, PSMB8, PSME1, PSTPIP1, PTGIS, PTGS1, PTK2B, PTK7, PTN, PTP4A3, PTPN13, PTPN18, PTPN6, PTPN7, PTPRC, PTPRD, PTPRF, PXN, QSOX1, RAB10, RAB11A, RAB15, RAB25, RAB6A, RAC2, RAC3, RAET1E, RALB, RALBP1, RAMP1, RAMP2, RAP1A, RAP1B, RARG, RASAL3, RASGRP2, RASGRP3, RASIP1, RBFA, RBM24, RBPMS, RCAN2, RCSD1, REEP4, REEP6, RELT, RFTN1, RGL1, RGS1, RGS10, RGS12, RGS18, RGS2, RHBG, RHOA, RHOB, RHOG, RHOJ, RHOV, RILPL2, RIPK3, RIPK4, RNF130, RNF149, RNH1, ROBO2, ROBO4, ROGDI, RPLP1, RPN2, RPS6KA1, RRAGD, RRBP1, RSPO2, RSU1, RTN2, RTN4, RUNX1, RUNX1T1, S100A10, S100A11, S100A16, S100A6, S1PR1, S1PR3, SAMHD1, SAMSN1, SASH3, SAT1, SCARA3, SCARB1, SCARF1, SCT, SDC1, SDC4, SDF2L1, SEC11C, SELENBP1, SELPLG, SEMA3A, SERINC3, SERINC5, SERPINB1, SERPINE2, SERPINH1, SERTAD1, SFN, SFRP1, SFRP2, SGK1, SGK3, SH2D3C, SH3BGRL3, SH3BP5, SH3GLB1, SH3RF1, SHE, SHISA2, SHMT2, SHOX2, SIM2, SIPA1, SIVA1, SIX1, SKAP2, SLC16A1, SLC16A10, SLC20A2, SLC25A13, SLC25A17, SLC25A45, SLC25A5, SLC29A1, SLC2A1, SLC38A10, SLC38A4, SLC39A8, SLC3A2, SLC7A5, SLCO3A1, SMAGP, SMAP2, SMARCD2, SMIM3, SMTN, SMTNL2, SNAP91, SNX2, SNX3, SNX31, SNX5, SORBS2, SOST, SOSTDC1, SOX14, SOX17, SOX4, SOX5, SOX7, SOX9, SP110, SP5, SP6, SP8, SPARC, SPARCL1, SPCS3, SPI1, SPINT1, SPINT2, SPPL3, SPRY1, SPTBN1, SPTBN2, SPTLC3, SQSTM1, SRGN, SRM, SSR2, SSR4, SSX2IP, ST14, ST6GALNAC5, ST8SIA4, STAB1, STC1, STK17B, STMN2, STT3B, STXBP2, SUCLG2, SUSD4, SYNGR2, SYPL1, SYTL1, TACSTD2, TAGLN, TAGLN2, TALDO1, TAMALIN, TAP1, TAPBP, TBC1D10A, TBX1, TBX15, TBX18, TCEA3, TCF12, TCF7, TCF7L2, TEK, TFAP2A, TFAP2B, TFAP2C, TFPI, TGFB1, TGFB1I1, TGFB2, TGFBI, TGFBR2, TGM1, THSD1, TIE1, TINAGL1, TIPARP, TJP3, TKT, TLE4, TLN2, TLR2, TM6SF1, TMBIM6, TMED1, TMED10, TMED3, TMED5, TMED7, TMED9, TMEM119, TMEM123, TMEM132C, TMEM14C, TMEM255A, TMEM59, TMEM59L, TMEM9, TMSB4X, TNFAIP2, TNFAIP6, TNFRSF12A, TNFRSF19, TNFRSF1A, TNNI1, TNNT1, TOM1L1, TOX, TP53I11, TP63, TPD52, TPM1, TPM2, TPM3, TPP1, TPPP3, TPST2, TRAF3IP3, TREM2, TRIL, TRIM2, TRIM29, TRIM47, TRIOBP, TSC22D1, TSPAN13, TSPAN15, TSPAN18, TSPAN32, TSPAN4, TSPAN6, TSPAN7, TSPAN9, TSPO, TTN, TUBA1C, TUBA4A, TUBB2A, TUBB2B, TUBB3, TUBB6, TULP2, TWF2, TWIST1, TWIST2, TWSG1, TXNDC17, TXNRD1, TYROBP, UAP1L1, UBE2E3, UCHL5, UCP2, UGDH, UNC93B1, UPK1A, UPK1B, UPP1, USHBP1, VAMP5, VAMP8, VASP, VAT1, VAV1, VCAN, VGLL2, VIM, VWA1, VWA2, WAC, WAS, WDR1, WIF1, WLS, WNT10A, WNT3, WNT4, WNT5A, WNT6, WNT7A, WNT7B, WWC1, WWP2, XPNPEP1, YBX3, ZC3HAV1, ZEB1, ZEB2, ZFHX3, ZFHX4, ZFP36, ZNF706, ZNF750

Column: 41422_2021_467_MOESM7_ESM.xlsx-Degs_mouse_E15_5_Fig_S3d-gene
Caption: cells (cluster 16)57 were mainly detected in long bones (Fig. 1c–e; Supplementary information, Table **S1**)  Supplementary information, Table S1
Genes (1275): ABCA1, ABHD17A, ABI1, ABRACL, ACAA2, ACAN, ACKR3, ACSL5, ACTA2, ACTB, ACTC1, ACTG1, ACTG2, ACTR2, ACTR3, ACVRL1, ADAM15, ADAMTS2, ADAMTS9, ADK, ADM, AFAP1L1, AFAP1L2, AGRN, AGT, AGTR2, AIF1, AK3, AKAP12, AKR1B1, ALOX5AP, ANGPTL4, ANK1, ANK3, ANKH, ANTXR2, ANXA1, ANXA2, ANXA3, ANXA5, AOC3, AP2S1, APBB1IP, APLNR, APOBEC3H, APOC1, APOE, APOLD1, APP, AQP3, ARAP3, ARHGAP18, ARHGAP29, ARHGAP31, ARHGAP9, ARHGDIB, ARHGEF15, ARL4C, ARL6IP1, ARL6IP5, ARPC1A, ARPC1B, ARPC2, ARPC3, ARPC4, ARPC5, ARPP21, ARRB2, ARRDC4, ARSI, ASB4, ASIP, ASPN, ASPRV1, ASS1, ATF3, ATOX1, ATP13A2, ATP2A1, ATP2B1, ATP5F1A, ATP5F1B, ATP6V0B, ATP6V1B2, B2M, B4GALNT1, BACE2, BAMBI, BARX2, BASP1, BCAM, BCL11A, BCL11B, BCL2, BEX1, BGN, BICC1, BIK, BIN1, BIN2, BMP2, BMP4, BNIP3, BNIP3L, BOK, BST2, BTG1, C11orf96, C19orf33, C19orf38, C1QA, C1QB, C1QBP, C1QTNF2, C1orf115, C1orf54, CA12, CA3, CADM1, CALB1, CALD1, CALM1, CALML4, CAMK1, CAMK2N1, CAP2, CAPG, CAPZA1, CAPZA2, CAPZB, CARHSP1, CAV1, CAV2, CCDC12, CCDC80, CCDC85B, CCK, CCL11, CCL4, CCND1, CCND2, CCNE1, CCNG1, CCR2, CCT2, CCT4, CCT8, CD151, CD200, CD2AP, CD34, CD36, CD37, CD44, CD47, CD48, CD52, CD53, CD69, CD7, CD74, CD81, CD82, CD83, CD9, CD93, CDA, CDC42, CDC42EP3, CDH1, CDH11, CDH15, CDH5, CDK2AP2, CDKN1A, CDKN1C, CDO1, CDS1, CEBPA, CEBPB, CELF2, CEMIP, CEP41, CFL1, CFL2, CFP, CHAD, CHADL, CHCHD10, CHD3, CHMP4B, CHODL, CHRNA1, CHRNG, CHST1, CHST11, CIRBP, CITED1, CITED2, CKAP4, CKB, CLDN4, CLDN5, CLEC12A, CLEC14A, CLEC4A, CLEC4C, CLIC1, CLMP, CLTA, CLU, CLXN, CMTM3, CMTM5, CMTM7, CMTM8, CNN3, CNTFR, COL11A1, COL11A2, COL12A1, COL14A1, COL15A1, COL16A1, COL17A1, COL18A1, COL1A1, COL1A2, COL23A1, COL26A1, COL27A1, COL2A1, COL3A1, COL4A1, COL4A2, COL5A1, COL5A2, COL6A1, COL6A2, COL6A3, COL8A2, COL9A1, COL9A2, COLEC12, COLGALT1, COMP, COPZ2, CORO1A, CORO1B, CORO1C, COTL1, COX4I2, COX5A, COX6C, COX7A2L, COX8A, COXFA4L2, CPA3, CPE, CPNE5, CPXM2, CRABP1, CRABP2, CREB3L1, CREB5, CREG1, CREM, CRIM1, CRIP1, CRIP2, CRLF1, CRMP1, CRTAP, CRYAB, CSF1, CSF1R, CSGALNACT1, CSPG4, CSRNP1, CSRP1, CSRP2, CST3, CTHRC1, CTNNA1, CTNNB1, CTSA, CTSB, CTSC, CTSD, CTSH, CTSK, CTSS, CTSZ, CTXN1, CX3CR1, CXCL12, CXCL14, CYB5A, CYB5R3, CYBA, CYBB, CYC1, CYCS, CYRIB, CYTH4, CYTIP, CYTL1, DAPK2, DAZAP2, DBN1, DCN, DCT, DCUN1D5, DDAH2, DDIT4L, DDR1, DES, DHRS3, DKK2, DKK3, DLK1, DLX5, DMKN, DNM3, DOK2, DOK4, DPYSL3, DSP, DSTN, DUSP1, DUSP2, DUSP5, EBF1, EBF2, EBI3, ECE1, ECSCR, EDNRB, EFEMP1, EFHD2, EFNA1, EFNA5, EGFL6, EGFL7, EGR1, EHD2, EHD4, ELF1, ELK3, EMB, EMCN, EMILIN2, EMP1, EMP2, EMP3, EN1, ENG, ENPP6, EPCAM, EPDR1, EPHA7, EPS8, EPSTI1, EPYC, ERF, ERG, ERO1A, ESAM, ESRP1, ESYT1, ETS1, ETS2, EVA1B, EVI2A, EZH2, EZR, F11R, F13A1, FABP3, FABP4, FABP5, FABP7, FAM107B, FAM110D, FAM167B, FAM174B, FAM180A, FAM20C, FAM43A, FAT1, FBLN1, FBLN2, FBLN5, FBLN7, FBN2, FCER1G, FDPS, FERMT1, FERMT3, FES, FEZ1, FFAR4, FGF7, FGFBP1, FGFR1, FGFR3, FGFR4, FGFRL1, FIBIN, FITM1, FKBP10, FKBP11, FKBP1A, FKBP9, FLNC, FLT1, FLT4, FMNL1, FMOD, FN1, FNDC5, FOS, FOSB, FOXC1, FOXD3, FOXN3, FOXO4, FOXP1, FOXP2, FOXP4, FREM1, FRZB, FSCN1, FSTL1, FTH1, FTL, FUCA2, FXYD3, FXYD7, FYB1, FYN, FZD9, GABARAP, GADD45A, GADD45B, GADD45G, GALE, GAMT, GAP43, GAS1, GAS2, GATA3, GATM, GCAT, GDF10, GDF5, GHR, GIMAP1, GIMAP4, GIMAP5, GIMAP6, GJB2, GJB6, GLIPR1, GLIPR2, GLRX, GLRX3, GLTP, GLUD2, GM2A, GMFG, GNA13, GNAI2, GNAS, GNB4, GNG11, GNGT2, GPC1, GPC6, GPIHBP1, GPNMB, GPR183, GPSM3, GPX3, GPX4, GRB10, GRB2, GRN, GSK3B, GSN, GSTO1, GUSB, GYG1, HAPLN1, HCK, HCLS1, HCST, HDAC11, HDAC4, HDAC5, HDAC7, HDC, HDGF, HEBP2, HES1, HES6, HEXA, HEXB, HEYL, HFE, HIC1, HIGD1A, HILPDA, HIVEP3, HLA-DMA, HLA-DOA, HLA-DQB1, HLX, HMGB3, HMGN3, HMOX1, HNRNPA1, HOMER3, HOXA7, HOXC10, HOXD11, HOXD12, HOXD13, HP, HPCAL1, HPGD, HRAS, HSP90AB1, HSPA1A, HSPA8, HSPA9, HSPB1, HSPB2, HSPB8, HSPD1, HSPG2, HTRA1, IBSP, ICAM1, ICAM2, ID1, ID2, ID3, IER3, IER5, IFFO1, IFI27L2, IFITM2, IFNGR1, IFRD1, IFT57, IGF1, IGFBP2, IGFBP3, IGFBP4, IGFBP5, IGFBP7, IGSF10, IGSF6, IHH, IKZF1, IL13RA1, IL17B, IL1R2, IL2RG, INSC, INSIG2, IPO11, IRF5, IRX1, IRX2, IRX3, IRX5, ISLR, ITGA4, ITGA6, ITGAL, ITGB1, ITGB3, ITGB5, ITGB7, ITM2A, ITM2B, ITPR2, JAG1, JAM2, JAM3, JSRP1, JUN, JUNB, JUND, JUP, KANK3, KAZALD1, KCNE5, KCNK2, KCTD12, KDELR2, KDELR3, KDR, KLF2, KLF5, KLF6, KLHDC2, KLHL13, KLHL24, KLHL4, KLHL41, KLK8, KREMEN2, KRT1, KRT10, KRT14, KRT15, KRT17, KRT5, KRTDAP, LAMA4, LAMB1, LAMC1, LAMP1, LAMP2, LAPTM4B, LAPTM5, LAT, LAT2, LBH, LCP1, LCP2, LDB2, LDHA, LEF1, LGALS1, LGALS3, LGALS7, LGMN, LHFPL6, LIMD2, LIX1, LMAN1, LMNA, LMNB2, LMO1, LMO2, LMO4, LOX, LOXL1, LOXL3, LOXL4, LPAR1, LPAR6, LPCAT2, LPL, LPXN, LRIG3, LRP10, LRRC25, LRRFIP1, LSM6, LSP1, LST1, LTA4H, LTB, LTBP1, LUM, LXN, LY6E, LY6H, LY86, LYN, LYPD3, LYPD6B, LYVE1, M6PR, MACIR, MADCAM1, MAF, MAFB, MAGED2, MAN2B1, MAP1B, MAP1LC3A, MAP1LC3B, MAP2K3, MAP7D1, MAPK13, MAPRE2, MARCKS, MARCKSL1, MATN1, MATN3, MATN4, MCAM, MCL1, MCOLN3, MDFI, MDK, MECOM, MED30, MEF2C, MEGF6, MEIS2, MEOX2, MEST, METRNL, MFAP2, MFAP4, MFGE8, MFNG, MGAT4B, MGP, MGST1, MGST2, MILR1, MIMS2, MMP11, MMP13, MMP14, MMP15, MMP9, MMRN1, MMRN2, MPPED2, MPZ, MPZL2, MS4A6A, MSC, MSMO1, MSN, MSRB1, MSTN, MSX1, MT-ATP6, MT-CO1, MT-CO2, MT-CO3, MT-CYB, MT-ND1, MT-ND2, MT-ND3, MT-ND4, MT-ND4L, MT-ND5, MT1M, MYCL, MYCT1, MYD88, MYH10, MYH11, MYH3, MYH9, MYL1, MYL11, MYL12B, MYL4, MYL9, MYLK, MYO1B, MYO1F, MYO1G, MYOD1, MYOG, MYZAP, N4BP3, NAA50, NAB1, NAP1L1, NAPSA, NARS2, NBL1, NCF2, NCF4, NCKAP1L, NCMAP, NDRG1, NEB, NES, NFATC2, NFE2L2, NFIA, NFIB, NFKBIA, NGFR, NHERF1, NHERF2, NID2, NIM1K, NKAIN4, NKD1, NKD2, NKG7, NOG, NOTCH1, NOTCH3, NPC2, NPDC1, NPL, NPR1, NPY, NR2F1, NR2F2, NRARP, NRGN, NRK, NRN1, NRP1, NRP2, NRROS, NRTN, NT5E, NTAN1, NTF3, NTNG1, NUPR1, NXN, OGN, OGT, OLA1, OLFML2B, OLFML3, OSR1, OSR2, OST4, OSTF1, OSTN, P4HA1, P4HA2, P4HA3, P4HB, PA2G4, PAK1, PALM, PAM, PANX3, PAPSS2, PARM1, PARVG, PAX3, PCBP4, PCDH17, PCOLCE, PCOLCE2, PCSK6, PDE2A, PDGFA, PDGFC, PDGFRA, PDGFRB, PDLIM1, PDLIM4, PDLIM7, PDRG1, PEA15, PECAM1, PEG3, PENK, PERP, PEX19, PFDN5, PFN1, PFN2, PGAM2, PGRMC1, PHLDA1, PHLDA2, PHLDA3, PHYH, PIM1, PITPNA, PITX3, PKIG, PKP3, PLA2G4A, PLAC8, PLAGL1, PLAUR, PLBD1, PLCD1, PLD4, PLEK, PLGRKT, PLIN2, PLK2, PLOD2, PLP1, PLTP, PLVAP, PLXND1, PMEL, PMP22, PNMA8B, PNRC1, POLR2I, PON2, POSTN, POU2F2, PPA1, PPP1CA, PPP1R10, PPP1R14A, PPP1R14B, PPP1R18, PRCP, PRDX2, PRDX4, PRDX6, PRELP, PRKACA, PRKCD, PRKCH, PRKG2, PRMT1, PROX1, PRRX1, PRRX2, PSAP, PSAT1, PSMB10, PSMB8, PSMB9, PSME1, PTEN, PTGDS, PTGES, PTGIS, PTGS2, PTH1R, PTHLH, PTK7, PTMA, PTN, PTP4A1, PTP4A3, PTPN18, PTPN6, PTPN7, PTPRC, PTPRF, PTX3, PXYLP1, PYCARD, RAB11A, RAB25, RAB38, RAC2, RAF1, RALB, RALBP1, RALGPS2, RAMP1, RAMP2, RAP1A, RAP1B, RAPH1, RAPSN, RASGRP2, RASGRP3, RASIP1, RASL11A, RASL11B, RBM24, RBM38, RBM4B, RBMS3, RBP1, RBP4, RBPMS, RCN2, RCN3, RDH10, REEP5, RGCC, RGL2, RGS1, RGS10, RGS16, RGS18, RGS2, RGS3, RGS5, RHOD, RHOG, RHOJ, RILPL2, RLBP1, RNASE4, RNF130, RNF144A, RNF7, RNPEP, ROBO4, RORA, RRAD, RRAS2, RSPO1, RSPO3, RTN2, RTN4, RUNX1, RUNX1T1, RUNX2, S100A1, S100A10, S100A11, S100A13, S100A14, S100A16, S100A4, S100A6, S100B, S1PR3, SAMHD1, SAMSN1, SAT1, SATB1, SATB2, SCD, SCHIP1, SCIN, SCRG1, SCX, SDC1, SDC2, SDC4, SDCBP, SDF2L1, SEC11C, SELPLG, SEMA3C, SEMA5A, SERBP1, SERINC2, SERINC3, SERINC5, SERP1, SERPINB1, SERPINB10, SERPINE2, SERPINF1, SERPINH1, SERPINI1, SFN, SFRP1, SFRP2, SFRP5, SFT2D1, SGK1, SGMS2, SH3BGRL3, SH3BP5, SH3GLB1, SHISA2, SHISA5, SHOX2, SIPA1, SIX1, SKAP2, SLA, SLC16A3, SLC24A5, SLC25A5, SLC26A2, SLC35B2, SLC38A1, SLC3A2, SLC44A2, SLC6A13, SLC7A5, SLPI, SMAGP, SMARCA2, SMARCD3, SMC2, SMC6, SMIM14, SMIM3, SMIM5, SMPD3, SNX2, SNX21, SORBS2, SOSTDC1, SOX10, SOX11, SOX17, SOX4, SOX5, SOX7, SOX9, SP110, SP5, SP7, SPARCL1, SPATS2L, SPG21, SPI1, SPINT2, SPNS1, SPON1, SPP1, SPSB4, SPTAN1, SPTBN1, SPTLC2, SQSTM1, SRGN, SRP14, SSBP2, SSR2, SSR4, ST3GAL1, STAB1, STEAP4, STK17B, STMN1, STMP1, STXBP2, SUB1, SULF1, SUPT4H1, SUSD5, SYNGR1, SYNGR2, TACSTD2, TAF1D, TAGLN, TAGLN2, TALDO1, TAPBP, TBC1D4, TBX18, TBX2, TCF12, TCF4, TCF7, TCF7L2, TCN2, TEAD2, TF, TFAP2A, TFAP2B, TFPI, TGFB1, TGFB2, TGFB3, TGFBI, TGM2, THBS1, THSD1, THY1, TIE1, TIMP3, TINAGL1, TIPARP, TM4SF1, TM6SF1, TMED3, TMED9, TMEM107, TMEM119, TMEM123, TMEM132C, TMEM160, TMEM255A, TMEM59, TMEM88, TMEM97, TMSB10, TMSB4X, TNFAIP2, TNFAIP3, TNFAIP6, TNFRSF19, TNFSF11, TNIK, TNNI1, TNNI2, TNNT1, TNNT2, TOB1, TP53I11, TP63, TPD52, TPD52L1, TPI1, TPM1, TPM2, TPM3, TPPP3, TREM2, TRIL, TRIM29, TRIM47, TRIM61, TRPS1, TRPV4, TSC22D1, TSC22D3, TSPAN13, TSPAN18, TSPAN4, TSPAN6, TSPAN7, TSPAN9, TSPO, TTLL3, TTN, TUBA1A, TUBA1C, TUBA4A, TUBB, TUBB2B, TUBB6, TWF2, TWIST1, TWIST2, TXNDC17, TXNDC5, TXNIP, TYR, TYROBP, UAP1L1, UBALD2, UBC, UCMA, UCP2, UGDH, UHRF1, UNC119, UNC93B1, UQCRC1, UTS2B, VAMP5, VAMP8, VASN, VASP, VCAM1, VCAN, VCL, VEGFA, VGLL2, VIM, VKORC1, VPS37B, WDR1, WIF1, WLS, WNT10A, WNT3, WNT4, WNT5A, WNT6, WNT7B, WWP2, YBX1, YBX3, YPEL3, ZBTB20, ZC3HAV1, ZEB2, ZFAND5, ZFHX3, ZFHX4, ZFP36, ZFP36L1, ZFP36L2, ZMIZ1, ZNF503, ZWINT, ZYX
